Paper: PMC10778967
Source: Rummagene, which extracts columns of genes from supplementary tables. Genes are given as human symbols even where the study used another organism, and not in the table's order.

Column: ijms-25-00501.nxml--Expr_Log_Ratio
Caption: induce such above mechanisms, Ingenuity Pathway Analysis (IPA, Qiagen, Redwood City, CA) was performed (**Table 5**)  Up-stream regulators and casual network regulatorsSREBF2SREBF1INSIG1IGF1Causal Network RegulatorPTPRO
Genes (10): CCDC190, EFHD1, GAD1, HAS1, INA, MYH2, PTPRZ1, SLITRK1, TGFA, ZPLD1

Column: ijms-25-00501.nxml--Up-Stream_Regulator
Genes (5): IGF1, INSIG1, PTPRO, SREBF1, SREBF2
